Source: Rummagene, which extracts columns of genes from supplementary tables. Genes are given as human symbols even where the study used another organism, and not in the table's order.

Genes (5): CYP1A2 CYP2C9 CYP2D6 CYP3A4 GAPDH
Column: v1.xml-Table_1-Name

Paper: PMC13517605
